Paper: PMC12011263
Source: Rummagene, which extracts columns of genes from supplementary tables. Genes are given as human symbols even where the study used another organism, and not in the table's order.

Column: pcbi.1012962.s003.tsv--Symbol
Genes (767): AEBP2, AFF4, AHR, AIRE, AKNA, ALX3, ALX4, AR, ARID1A, ARID1B, ARID3A, ARID5B, ARNT, ARX, ASCL1, ASCL2, ATF1, ATF2, ATF3, ATF4, ATF5, ATF6, ATF7, ATOH1, BACH1, BACH2, BARX2, BATF, BATF2, BATF3, BCL11A, BCL11B, BCL6, BCL6B, BHLHE40, BHLHE41, BMAL1, BMAL2, CBFB, CDC5L, CDX1, CDX2, CDX4, CEBPA, CEBPB, CEBPD, CEBPE, CEBPG, CEBPZ, CLOCK, CNBP, CREB1, CREB3, CREB3L1, CREB3L3, CREB3L4, CREB5, CREBRF, CREBZF, CREM, CRX, CTCF, CTCFL, CUX1, CUX2, DACH1, DACH2, DBP, DBX1, DDIT3, DEAF1, DLX1, DLX2, DLX3, DLX4, DLX5, DLX6, DMBX1, DMRT1, DMRT2, DMRTA1, DMTF1, DNAJC2, DUX4, E2F1, E2F2, E2F3, E2F4, E2F5, E2F6, E2F7, E2F8, E4F1, EBF1, EBF3, EGR1, EGR2, EGR3, EGR4, EHF, ELF1, ELF2, ELF3, ELF4, ELF5, ELK1, ELK3, ELK4, EMX2, EN1, EN2, EOMES, EPAS1, ERF, ERG, ESR1, ESR2, ESRRA, ESRRB, ESRRG, ETS1, ETS2, ETV1, ETV2, ETV3, ETV4, ETV5, ETV6, ETV7, EVX1, FEZF1, FEZF2, FIGLA, FLI1, FOS, FOSB, FOSL1, FOSL2, FOXA1, FOXA2, FOXA3, FOXC1, FOXC2, FOXD1, FOXD2, FOXD3, FOXE1, FOXF1, FOXF2, FOXG1, FOXH1, FOXI1, FOXJ1, FOXJ3, FOXK2, FOXL1, FOXL2, FOXM1, FOXN1, FOXN3, FOXN4, FOXO1, FOXO3, FOXO4, FOXP1, FOXP2, FOXP3, FOXP4, FOXQ1, GABPA, GABPB1, GABPB2, GATA1, GATA2, GATA3, GATA4, GATA5, GATA6, GBX2, GCFC2, GCM1, GCM2, GFI1, GFI1B, GLI1, GLI2, GLI3, GLIS1, GLIS2, GLIS3, GRHL1, GRHL2, GRHL3, GSC, GSX2, GTF2I, GTF2IRD1, GTF3A, GZF1, HAND2, HBP1, HES1, HES4, HES5, HES6, HES7, HESX1, HEY1, HEY2, HEYL, HHEX, HIC1, HIF1A, HIF3A, HINFP, HIVEP2, HLF, HLX, HMBOX1, HMG20B, HMGA1, HMGA2, HMGB1, HMGB2, HMGXB4, HNF1A, HNF1B, HNF4A, HNF4G, HOPX, HOXA1, HOXA10, HOXA11, HOXA13, HOXA2, HOXA3, HOXA4, HOXA5, HOXA7, HOXA9, HOXB1, HOXB13, HOXB2, HOXB3, HOXB4, HOXB5, HOXB7, HOXB8, HOXC10, HOXC11, HOXC13, HOXC6, HOXC8, HOXC9, HOXD1, HOXD13, HOXD3, HOXD8, HSF1, HSF2, HSF4, ID1, ID2, ID3, ID4, IKZF1, IKZF2, IKZF3, INSM1, IRF1, IRF2, IRF3, IRF4, IRF5, IRF6, IRF7, IRF8, IRF9, IRX3, IRX5, ISL1, JARID2, JAZF1, JDP2, JUN, JUNB, JUND, KHSRP, KLF1, KLF10, KLF11, KLF12, KLF13, KLF14, KLF15, KLF16, KLF2, KLF3, KLF4, KLF5, KLF6, KLF7, KLF8, KLF9, KMT2C, L3MBTL1, LBX1, LCOR, LEF1, LHX1, LHX2, LHX3, LHX4, LIN28A, LITAF, LMX1A, LMX1B, LRRFIP1, LYL1, MAF, MAFA, MAFB, MAFF, MAFG, MAFK, MAX, MAZ, MBD1, MBD2, MBD3, MECOM, MECP2, MEF2A, MEF2B, MEF2C, MEF2D, MEIS1, MEIS2, MEOX1, MEOX2, MITF, MIXL1, MKX, MLLT10, MLX, MLXIPL, MNT, MSC, MSX1, MSX2, MTA1, MTA2, MTA3, MTF1, MXD1, MXD4, MXI1, MYB, MYBL1, MYBL2, MYC, MYCN, MYEF2, MYF5, MYF6, MYOD1, MYOG, MYSM1, MZF1, NANOG, NCOA1, NCOR1, NCOR2, NEUROD1, NEUROD2, NEUROD6, NEUROG1, NEUROG2, NEUROG3, NFAT5, NFATC1, NFATC2, NFATC3, NFATC4, NFE2, NFE2L1, NFE2L2, NFE2L3, NFIA, NFIB, NFIC, NFIL3, NFIX, NFKB1, NFKB2, NFRKB, NFYA, NFYB, NFYC, NHLH1, NHLH2, NKRF, NKX2-1, NKX2-2, NKX2-3, NKX2-5, NKX2-8, NKX3-1, NKX3-2, NKX6-1, NME2, NPAS1, NPAS2, NPAS3, NPAS4, NR0B1, NR0B2, NR1D1, NR1D2, NR1H2, NR1H3, NR1H4, NR1I2, NR1I3, NR2C1, NR2C2, NR2E1, NR2E3, NR2F1, NR2F2, NR2F6, NR3C1, NR3C2, NR4A1, NR4A2, NR4A3, NR5A1, NR5A2, NR6A1, NRF1, NRL, NSD2, OLIG1, OLIG2, ONECUT1, ONECUT2, OTX1, OTX2, OVOL1, PATZ1, PAX1, PAX2, PAX3, PAX4, PAX5, PAX6, PAX7, PAX8, PAX9, PBRM1, PBX1, PBX2, PBX4, PDX1, PGR, PHOX2A, PHOX2B, PIAS1, PIAS2, PIAS3, PIAS4, PITX1, PITX2, PITX3, PKNOX1, PKNOX2, PLAG1, PLAGL1, PLAGL2, POU1F1, POU2F1, POU2F2, POU2F3, POU3F1, POU3F2, POU3F3, POU3F4, POU4F1, POU4F2, POU4F3, POU5F1, POU6F1, POU6F2, PPARA, PPARD, PPARG, PRDM1, PRDM10, PRDM13, PRDM14, PRDM16, PRDM2, PRDM5, PRDM8, PREB, PROP1, PROX1, PRRX1, PRRX2, PTF1A, PURA, RARA, RARB, RARG, RAX, RBPJ, RCOR1, RCOR2, REL, RELA, RELB, RERE, REST, RFX1, RFX2, RFX3, RFX4, RFX5, RFXANK, RORA, RORB, RORC, RREB1, RUNX1, RUNX2, RUNX3, RXRA, RXRB, RXRG, SALL1, SALL2, SALL3, SALL4, SATB1, SATB2, SCX, SETBP1, SETDB1, SETDB2, SFPQ, SHOX, SHOX2, SIM1, SIM2, SIX1, SIX2, SIX3, SIX4, SIX5, SIX6, SLC2A4RG, SMAD1, SMAD2, SMAD3, SMAD4, SMAD5, SMAD6, SMAD7, SMAD9, SMARCC1, SMARCC2, SMARCE1, SNAI1, SNAI2, SOHLH2, SOX10, SOX11, SOX12, SOX14, SOX15, SOX17, SOX18, SOX2, SOX21, SOX4, SOX5, SOX6, SOX7, SOX8, SOX9, SP1, SP100, SP2, SP3, SP4, SP5, SP7, SP8, SP9, SPDEF, SPI1, SPIB, SPIC, SREBF1, SREBF2, SRF, SRY, SSRP1, STAT1, STAT2, STAT3, STAT4, STAT5A, STAT5B, STAT6, SUB1, TAL1, TBR1, TBX1, TBX18, TBX19, TBX2, TBX20, TBX21, TBX3, TBX4, TBX5, TBX6, TBXT, TCF12, TCF19, TCF21, TCF3, TCF4, TCF7, TCF7L1, TCF7L2, TCFL5, TEAD1, TEAD2, TEAD4, TEF, TET2, TFAP2A, TFAP2B, TFAP2C, TFAP2D, TFAP2E, TFAP4, TFCP2, TFCP2L1, TFDP1, TFDP3, TFE3, TFEB, TFEC, TGIF1, THAP11, THAP7, THRA, THRB, TLX1, TLX2, TLX3, TP53, TP63, TP73, TRERF1, TRPS1, TSC22D1, TSC22D3, TSHZ3, TTF1, TWIST1, TWIST2, UBP1, UBTF, UNCX, USF1, USF2, VAX2, VDR, VENTX, VEZF1, VSX2, WT1, XBP1, YBX1, YBX3, YEATS4, YY1, YY2, ZBTB14, ZBTB16, ZBTB17, ZBTB18, ZBTB2, ZBTB20, ZBTB3, ZBTB32, ZBTB33, ZBTB38, ZBTB44, ZBTB5, ZBTB7A, ZBTB7B, ZEB1, ZEB2, ZFHX3, ZFP36L1, ZFP42, ZFP64, ZFPM1, ZFPM2, ZHX2, ZHX3, ZIC1, ZIC2, ZIC3, ZMIZ1, ZNF134, ZNF135, ZNF143, ZNF148, ZNF16, ZNF160, ZNF175, ZNF184, ZNF189, ZNF202, ZNF205, ZNF217, ZNF224, ZNF239, ZNF24, ZNF263, ZNF267, ZNF274, ZNF277, ZNF281, ZNF300, ZNF322, ZNF335, ZNF350, ZNF362, ZNF382, ZNF383, ZNF384, ZNF385A, ZNF398, ZNF410, ZNF417, ZNF419, ZNF423, ZNF433, ZNF444, ZNF488, ZNF513, ZNF653, ZNF668, ZNF671, ZNF76, ZSCAN10, ZSCAN18, ZSCAN9, ZXDA, ZXDC
